Paper: PMC10076416
Source: Rummagene, which extracts columns of genes from supplementary tables. Genes are given as human symbols even where the study used another organism, and not in the table's order.

Column: 11356_2022_Article_25092.nxml--Treatment; 11356_2022_Article_25092.nxml--Treatments
Caption: normal rats as relative rat’s weight (g)/100g rats’ body weight are represented in Table **5**  Relative organs weight rats of the experimental animal groupsWeight ratsG1G2G3G4G5G6G7G8
Genes (6): C6orf47, MSH5, BAG6, GPANK1, PRB3, CLIC1
